Paper: PMC11684752
Source: Rummagene, which extracts columns of genes from supplementary tables. Genes are given as human symbols even where the study used another organism, and not in the table's order.

Column: NIHMS2041558-supplement-SupplementaryTables.xlsx-ST9-ensg
Genes (331): ABHD1, ACOT8, ACSL6, ACTR1A, ACTR1B, ADM2, AGBL3, AGBL5, AHDC1, AJUBA, AKT3, ALG12, ANKRD36, ANKRD36B, APH1B, ARL3, AS3MT, ATP1B3, ATP5MK, ATR, ATRAID, AURKAIP1, B4GALT5, BAG5, BAIAP2L1, BAZ2B, BHLHA15, BLOC1S1, BMP8A, BORCS7, BRD1, BRI3, C14orf93, C2orf92, CACNB3, CALCOCO1, CALD1, CALHM1, CALHM2, CALHM3, CD164L2, CD302, CDC42SE2, CDH24, CDK2, CDK6, CENPA, CENPW, CEP170, CFH, CFHR4, CGREF1, CHRNB1, CKB, CLSTN1, CNNM2, CNPY2, COA8, COL4A2, CPD, CRELD2, CTNNBIP1, CTSA, CYP17A1, CYREN, DAD1, DAPK2, DDC, DDN, DEMA1, DENND6B, DFFA, DHH, DNAJC14, DNMT1, DNTTIP1, DPYSL5, EIF2AK3, EIF3G, EIF5, ELF2, EME2, EMILIN1, EPPIN, EPPIN-WFDC6, EPRS1, ERBB3, ESYT1, FAAP20, FABP1, FADS2, FADS3, FAHD1, FAHD2B, FAM161A, FBXL15, FBXL22, FGF11, FGF18, FKBP11, FNIP1, FOXO3, GAB2, GDF11, GLCCI1, GON7, GOSR1, GPR21, GPR3, HAGH, HAUS4, HDDC2, HERC1, HERPUD2, HEYL, HINT1, HINT3, HMG20A, HMGA2, HPCAL4, HS3ST6, IFT140, IGFALS, IKZF4, IL18R1, IL18RAP, IL33R, IMPG2, INA, INTS4, ITGA7, ITGB8, JPT2, KCNK3, KCNT2, KCTD11, KCTD21, KHK, KIF1B, KLC1, KMT2D, KRIT1, LEMD3, LINGO1, LMAN2L, LMTK2, LPXN, LY75, LY75-CD302, LYRM7, MACF1, MAPK8IP3, MAPRE3, MARCHF7, MARK3, MEIKIN, MEIOB, MGARP, MGAT5, MLLT10, MRPL4, MRPS34, MYL6, MYL6B, NAA15, NAPRT, NDUFC2, NDUFS5, NEBL, NENF, NEURL1, NLGN2, NME3, NOCT, NPM1, NRBP1, NT5C2, NUBP2, OST4, OXCT2, P2RY11, PABPC4, PACC1, PANX2, PAWR, PCGF6, PCIF1, PDCD11, PEAK1, PEBP1, PEX13, PIK3CD, PIM3, PLS1, PLTP, PLXNB2, PMEL, POLR2A, PPAN, PPIE, PPP2R5A, PPP6R2, PREB, PRKAG1, PRKCZ, PRMT5, PSMB11, PSMB5, PSTPIP1, PTPN1, PUS10, PYM1, RAB3IL1, RAB5B, RABGAP1, RAPGEF6, RBM23, RBMS2, RC3H2, RCN2, RDH5, REM2, RETSAT, RHEBL1, RNF146, RNF41, RPEL1, RPIA, RPL41, RPS2, RPS26, RSPO3, S1PR2, SANBR, SARNP, SBF1, SCAPER, SDCCAG8, SELENOO, SENP3, SFXN2, SH3PXD2A, SKIDA1, SLC30A10, SLC35F6, SLC35G6, SLC5A6, SLC68A1, SLC7A8, SLC9A1, SMARCC2, SNX17, SNX21, SOX15, SPINT3, SPINT4, SPRYD4, SSBP3, STAT2, STRBP, SUDS3, SUFU, SUOX, SYNGR3, SYS1, SYT1, SYTL1, TAF5, TAOK3, TCF7L1, TEAD1, TECPR1, TEFM, TFDP2, TIGD5, TMEM131, TMEM140, TMEM196, TMEM214, TMEM222, TMEM258, TNFSF12, TNFSF13, TNNC2, TPSB2, TRABD, TRIM8, TRMT11, TRMT61A, TRPC1, TSPAN3, TUBA1B, TUBA1C, UBE2C, UBE4B, UMAD1, UNC79, USP3, USP34, USP35, VSIG10, WASF2, WBP1L, WDR91, WDSUB1, WFDC10A, WFDC10B, WFDC11, WFDC13, WFDC2, WFDC3, WFDC6, WFDC8, WFDC9, XPO1, XRCC3, XRN1, ZAP70, ZBED4, ZBTB26, ZBTB4, ZBTB6, ZC3H10, ZC3H3, ZDHHC5, ZFYVE21, ZMYND8, ZNF512, ZNF707, ZSWIM1, ZSWIM3

Column: NIHMS2041558-supplement-SupplementaryTables.xlsx-ST9-symbol
Genes (328): ABHD1, ACOT8, ACSL6, ACTR1A, ACTR1B, ADM2, AGBL3, AGBL5, AHDC1, AJUBA, AKT3, ALG12, ANKRD36, ANKRD36B, APH1B, ARL3, AS3MT, ATP1B3, ATP5MK, ATR, ATRAID, AURKAIP1, B4GALT5, BAG5, BAIAP2L1, BAZ2B, BHLHA15, BLOC1S1, BMP8A, BORCS7, BRD1, BRI3, C14orf93, C2orf92, CACNB3, CALCOCO1, CALD1, CALHM1, CALHM2, CALHM3, CD164L2, CD302, CDC42SE2, CDH24, CDK2, CDK6, CENPA, CENPW, CEP170, CFH, CFHR4, CGREF1, CHRNB1, CKB, CLSTN1, CNNM2, CNPY2, COA8, COL4A2, CPD, CRELD2, CTNNBIP1, CTSA, CYP17A1, CYREN, DAD1, DAPK2, DDC, DDN, DEMA1, DENND6B, DFFA, DHH, DNAJC14, DNMT1, DNTTIP1, DPYSL5, EIF2AK3, EIF3G, EIF5, ELF2, EME2, EMILIN1, EPPIN, EPPIN-WFDC6, EPRS1, ERBB3, ESYT1, FAAP20, FABP1, FADS2, FADS3, FAHD1, FAHD2B, FAM161A, FBXL15, FBXL22, FGF11, FGF18, FKBP11, FNIP1, FOXO3, GAB2, GDF11, GLCCI1, GON7, GOSR1, GPR21, GPR3, HAGH, HAUS4, HDDC2, HERC1, HERPUD2, HEYL, HINT1, HINT3, HMG20A, HMGA2, HPCAL4, HS3ST6, IFT140, IGFALS, IKZF4, IL18R1, IL18RAP, IL33R, IMPG2, INA, INTS4, ITGA7, ITGB8, KCNK3, KCNT2, KCTD11, KCTD21, KHK, KIF1B, KLC1, KMT2D, KRIT1, LEMD3, LINGO1, LMAN2L, LMTK2, LPXN, LY75, LY75-CD302, LYRM7, MACF1, MAPK8IP3, MAPRE3, MARK3, MEIOB, MGARP, MGAT5, MLLT10, MRPL4, MRPS34, MYL6, MYL6B, NAA15, NAPRT, NDUFC2, NDUFS5, NEBL, NENF, NEURL1, NLGN2, NME3, NOCT, NPM1, NRBP1, NT5C2, NUBP2, OST4, OXCT2, P2RY11, PABPC4, PACC1, PANX2, PAWR, PCGF6, PCIF1, PDCD11, PEAK1, PEBP1, PEX13, PIK3CD, PIM3, PLS1, PLTP, PLXNB2, PMEL, POLR2A, PPAN, PPIE, PPP2R5A, PPP6R2, PREB, PRKAG1, PRKCZ, PRMT5, PSMB11, PSMB5, PSTPIP1, PTPN1, PUS10, PYM1, RAB3IL1, RAB5B, RABGAP1, RAPGEF6, RBM23, RBMS2, RC3H2, RCN2, RDH5, REM2, RETSAT, RHEBL1, RNF146, RNF41, RPEL1, RPIA, RPL41, RPS2, RPS26, RSPO3, S1PR2, SANBR, SARNP, SBF1, SCAPER, SDCCAG8, SELENOO, SENP3, SFXN2, SH3PXD2A, SKIDA1, SLC30A10, SLC35F6, SLC35G6, SLC5A6, SLC68A1, SLC7A8, SLC9A1, SMARCC2, SNX17, SNX21, SOX15, SPINT3, SPINT4, SPRYD4, SSBP3, STAT2, STRBP, SUDS3, SUFU, SUOX, SYNGR3, SYS1, SYT1, SYTL1, TAF5, TAOK3, TCF7L1, TEAD1, TECPR1, TEFM, TFDP2, TIGD5, TMEM131, TMEM140, TMEM196, TMEM214, TMEM222, TMEM258, TNFSF12, TNFSF13, TNNC2, TPSB2, TRABD, TRIM8, TRMT11, TRMT61A, TRPC1, TSPAN3, TUBA1B, TUBA1C, UBE2C, UBE4B, UMAD1, UNC79, USP3, USP34, USP35, VSIG10, WASF2, WBP1L, WDR91, WDSUB1, WFDC10A, WFDC10B, WFDC11, WFDC13, WFDC2, WFDC3, WFDC6, WFDC8, WFDC9, XPO1, XRCC3, XRN1, ZAP70, ZBED4, ZBTB26, ZBTB4, ZBTB6, ZC3H10, ZC3H3, ZDHHC5, ZFYVE21, ZMYND8, ZNF512, ZNF707, ZSWIM1, ZSWIM3

Column: NIHMS2041558-supplement-SupplementaryTables.xlsx-ST9-HUGO
Genes (329): ABHD1, ACOT8, ACSL6, ACTR1A, ACTR1B, ADM2, AGBL3, AGBL5, AHDC1, AJUBA, AKT3, ALG12, ANKRD36, ANKRD36B, APH1B, ARL3, AS3MT, ATP1B3, ATP5MK, ATR, ATRAID, AURKAIP1, B4GALT5, BAG5, BAIAP2L1, BAZ2B, BHLHA15, BLOC1S1, BMP8A, BORCS7, BRD1, BRI3, C14orf93, C2orf92, CACNB3, CALCOCO1, CALD1, CALHM1, CALHM2, CALHM3, CD164L2, CD302, CDC42SE2, CDH24, CDK2, CDK6, CENPA, CENPW, CEP170, CFH, CFHR4, CGREF1, CHRNB1, CKB, CLSTN1, CNNM2, CNPY2, COA8, COL4A2, CPD, CRELD2, CTNNBIP1, CTSA, CYP17A1, CYREN, DAD1, DAPK2, DDC, DDN, DEMA1, DENND6B, DFFA, DHH, DNAJC14, DNMT1, DNTTIP1, DPYSL5, EIF2AK3, EIF3G, EIF5, ELF2, EME2, EMILIN1, EPPIN, EPPIN-WFDC6, EPRS1, ERBB3, ESYT1, FAAP20, FABP1, FADS2, FADS3, FAHD1, FAHD2B, FAM161A, FBXL15, FBXL22, FGF11, FGF18, FKBP11, FNIP1, FOXO3, GAB2, GDF11, GLCCI1, GON7, GOSR1, GPR21, GPR3, HAGH, HAUS4, HDDC2, HERC1, HERPUD2, HEYL, HINT1, HINT3, HMG20A, HMGA2, HPCAL4, HS3ST6, IFT140, IGFALS, IKZF4, IL18R1, IL18RAP, IL33R, IMPG2, INA, INTS4, ITGA7, ITGB8, KCNK3, KCNT2, KCTD11, KCTD21, KHK, KIF1B, KLC1, KMT2D, KRIT1, LEMD3, LINGO1, LMAN2L, LMTK2, LPXN, LY75, LY75-CD302, LYRM7, MACF1, MAPK8IP3, MAPRE3, MARK3, MEIKIN, MEIOB, MGARP, MGAT5, MLLT10, MRPL4, MRPS34, MYL6, MYL6B, NAA15, NAPRT, NDUFC2, NDUFS5, NEBL, NENF, NEURL1, NLGN2, NME3, NOCT, NPM1, NRBP1, NT5C2, NUBP2, OST4, OXCT2, P2RY11, PABPC4, PACC1, PANX2, PAWR, PCGF6, PCIF1, PDCD11, PEAK1, PEBP1, PEX13, PIK3CD, PIM3, PLS1, PLTP, PLXNB2, PMEL, POLR2A, PPAN, PPIE, PPP2R5A, PPP6R2, PREB, PRKAG1, PRKCZ, PRMT5, PSMB11, PSMB5, PSTPIP1, PTPN1, PUS10, PYM1, RAB3IL1, RAB5B, RABGAP1, RAPGEF6, RBM23, RBMS2, RC3H2, RCN2, RDH5, REM2, RETSAT, RHEBL1, RNF146, RNF41, RPEL1, RPIA, RPL41, RPS2, RPS26, RSPO3, S1PR2, SANBR, SARNP, SBF1, SCAPER, SDCCAG8, SELENOO, SENP3, SFXN2, SH3PXD2A, SKIDA1, SLC30A10, SLC35F6, SLC35G6, SLC5A6, SLC68A1, SLC7A8, SLC9A1, SMARCC2, SNX17, SNX21, SOX15, SPINT3, SPINT4, SPRYD4, SSBP3, STAT2, STRBP, SUDS3, SUFU, SUOX, SYNGR3, SYS1, SYT1, SYTL1, TAF5, TAOK3, TCF7L1, TEAD1, TECPR1, TEFM, TFDP2, TIGD5, TMEM131, TMEM140, TMEM196, TMEM214, TMEM222, TMEM258, TNFSF12, TNFSF13, TNNC2, TPSB2, TRABD, TRIM8, TRMT11, TRMT61A, TRPC1, TSPAN3, TUBA1B, TUBA1C, UBE2C, UBE4B, UMAD1, UNC79, USP3, USP34, USP35, VSIG10, WASF2, WBP1L, WDR91, WDSUB1, WFDC10A, WFDC10B, WFDC11, WFDC13, WFDC2, WFDC3, WFDC6, WFDC8, WFDC9, XPO1, XRCC3, XRN1, ZAP70, ZBED4, ZBTB26, ZBTB4, ZBTB6, ZC3H10, ZC3H3, ZDHHC5, ZFYVE21, ZMYND8, ZNF512, ZNF707, ZSWIM1, ZSWIM3

Column: NIHMS2041558-supplement-SupplementaryTables.xlsx-ST13-genes
Genes (18): ACSL6, ANKRD36, ANKRD36B, CRAMP1, DPYSL5, EMILIN1, HINT1, KCNT2, MACF1, NDUFC2, NDUFS5, PEBP1, RAB3IL1, RPS2, TAOK3, TMEM258, VSIG10, ZAP70
